Source: Rummagene, which extracts columns of genes from supplementary tables. Genes are given as human symbols even where the study used another organism, and not in the table's order.

Genes (1947): FAM120AOS ZNF335 NABP2 SMARCA2 DCLRE1A RMC1 BET1 GTPBP10 COX6C G6PC3 MIEF2 RPS7 MESD RNF14 MRPL46 DNASE1L1 CCNB1IP1 BRD10 RRBP1 HMBS MOCS3 TRIR PURB JAK2 RPL23 TMCO1 RNF2 TMA7 MAN2B1 NDUFAF6 NFATC1 OXA1L PTEN MYO9B BORA NSMCE2 FAM204A HERPUD1 DSCC1 PRORP POU2F1 NIF3L1 GNAS SLC46A1 PABPC1 IDNK GOLPH3 SUPT6H SMPD4 TBCCD1 POFUT4 RPL26 RMDN1 CREB3L4 VPS26A TM2D3 SPATS2L DERA CAV2 POFUT1 HEBP1 AURKA TMEM60 HBS1L TGDS DMXL1 TSG101 FAM50A ERCC6 STX16 AHCTF1 LSM8 ARMH4 PCGF5 MRPS28 CCDC25 ALG2 SLAIN2 DHX29 NAPEPLD SC5D NAA10 THNSL1 ELOC TXNDC17 ALG8 TOPBP1 UBAC2 HNRNPF MRPS16 TCERG1L VDAC2 OXSM CNKSR3 PUDP SLC27A5 MSANTD3 TIGD6 RAP1GDS1 WDFY3 FDFT1 SOD1 MRPS10 PRKDC ZNF92 TJAP1 PRPF8 DIDO1 STOML1 EZH2 HIKESHI PDCD5 EXOC1 BRWD1 NXT1 JMJD4 ASH2L PTK7 RBM8A TM9SF4 KRT10 PHETA2 HINT2 RIOK1 SAR1A HACD4 MRM3 ZNF507 TATDN1 TUBGCP3 CCDC174 CEP72 SLC35H1 MRGBP BANF2 DHTKD1 COPS3 SLC60A2 CHCHD5 SLC2A12 PLGRKT ADSS1 ZNF324 OSGIN2 ALS2 FBXW11 STARD3 CLNS1A MOGS ZNF3 H2BC26 ZMYND8 PLEKHF2 TMEM14C RAD21 BCL7C THEM6 CTSO CCNE1 CLP1 DCAF12 NEDD4L MAL2 AARS2 DNAJC28 ORMDL3 HERC1 RTF2 TMED7 ERBB2 CWC15 KIAA0232 DUS4L INTS8 FBXO8 MAP3K7 PMS2 SLC52A2 HCFC2 DCAF13 CEP19 TASOR2 AUP1 MTMR2 PNRC2 XPOT BOP1 PITPNA RIDA FBXO7 PRPF38A RRAGA ZNF596 ROMO1 LACTB2 SMNDC1 KIF3B OSBPL2 HERC4 WNK1 COMMD1 SUPT20H PHC2 ATP5IF1 PAFAH1B2 PPP1R16A ZDHHC17 KIF13A ORC2 WAC OSBPL3 TBX19 NDUFAF7 RFK NTAQ1 NECAB3 CHEK1 ADIPOR2 NFIX COG5 POLE3 YWHAB MTREX PIK3CA SESN3 VCF2 POLG MECP2 AMZ2 TTC12 CNOT8 ARFGEF2 TMEM8B KIT TMEM161B MOCS2 AVEN EIF1B HEATR5A DDHD2 TSPAN15 MCPH1 ZKSCAN5 NSD3 UFSP2 PWWP2A DAPP1 MTERF3 DDX42 CYP4F2 FBXO11 ABCF3 FAM13B DDX27 ID2 DNAJB11 TASP1 PTRH2 MTRR MTCP1 BIRC6 SLC2A4RG R3HCC1 PCM1 HAPSTR1 ATR CEP15 SHOC2 SERGEF ERCC5 ZNF622 NUDCD1 DENND4A PTPN2 CTBP2 HSP90AA1 PLAA HAUS1 MAP2K4 AIFM1 TPRG1L RABL2A MTMR9 TBC1D14 GGT7 IQCK ARK2N F11R PSMB5 FASTKD5 RBBP7 TMEM50A MIS12 IL20RB XRN2 C6orf89 DLD PHF23 TNFAIP8 UCKL1 GPHRA MAN2B2 NDFIP1 TXNDC15 CSNK2A1 PICALM DCUN1D5 RNF4 FAM13A SRP19 ATP2B1 LRRC28 WDR91 PTDSS1 TCP1 PHF20L1 MTIF3 ZNF343 CST3 PAPOLA ERMARD TPI1 MIMS1 TXNL4A UBA5 PIKFYVE NOP56 VPS16 USP16 SERINC3 SEC31A CARD19 ITFG1 REXO2 PPP1R12C LARP4B CCNQ COMMD7 TLCD5 NAA30 TRAM1L1 FOXN2 DDRGK1 PROSER2 ADNP EMC2 CCDC90B PHF14 ICAM2 ZFAND4 MRFAP1 RSF1 SELENOT TMX3 SNRPE CCNI WASHC5 KCTD9 SLC35D4 EIF4A1 KLHL2 CCNE2 ELP2 REEP5 CDC40 TBC1D31 FBXO45 USP6NL FYRD1 WDR12 LASP1 CDC73 BRK1 PYM1 LAMP1 RINT1 DEK TRIM56 SYPL1 VPS13B ZNF337 UBR5 MRFAP1L1 MAN2C1 AKIRIN2 KIAA2013 TMPRSS13 THOC2 E2F3 TDRD3 ZNF236 INTS13 CEBPZ NOL4L MRPL10 PCMTD2 COX7B VBP1 AKR1E2 GLCE THG1L PCNA SLC12A9 COA6 METTL1 ISG20L2 DAP NFS1 UBE2D4 CHCHD7 SIAH1 LDAH ZNF696 RBM12B EPRS1 TBCC ARFRP1 EMC6 RPL38 PLOD3 PIGA CLOCK PPP1R35 PSAP ODR4 OSER1 VPS8 IFT74 EPS15 GLUD1 TMUB1 IDH1 GBA2 CHMP1A CEP95 GPC1 PHF20 PARM1 RANBP6 RNF139 MSL1 PSMB1 AP3M2 EED GALNTL5 GLOD4 MMRN1 RPP38 SRP14 TOMM34 CMTR1 TULP4 TGFBRAP1 PREPL GRHL2 ANKRD27 SELENOH TSLIG2 PRDX4 TMEM14B APMAP AP3S1 SHARPIN TMEM237 VCP NISCH WDR1 RNH1 SRI PARP12 INTS10 H2AJ IL17RE B4GALT3 RBBP9 TM2D2 ZFP2 RNF113A MTMR12 SMAD4 ARFGEF1 MRPS9 INTS6 GZF1 XPR1 PON2 CTNNBL1 SCNM1 CEP295 TMED4 SALL4 CACNB1 IER3IP1 SHLD1 TMEM256 MORC3 USP25 GRB7 DDX21 SS18 CPNE3 LAMA5 SNAP47 PRKAA1 WDR7 DYNLT1 ANTXR2 FBH1 SNX5 RPLP1 STX12 CHD7 SLC17A8 CDK17 ZFAND5 CAAP1 PANX1 BTBD3 UQCRB POLR3A SRPRB SF3B5 BCAP29 SQLE CCDC107 C18orf21 NSD1 ELP1 TXLNA FTSJ3 LTAP1 RPRD1A PDP1 CHRAC1 IFT22 TPP2 UCHL5 ZNF280D GLB1L3 MPP2 RNF135 CEP164 MBD1 RPL27 STRAP NUDT5 GTPBP4 TSHZ1 STOML2 MTFR1 CCNDBP1 ZFAND1 DYNLRB1 SOX4 PHF10 ELAC1 POMP RPUSD4 TTPAL JAM2 RIC1 TCTN3 RNASEH2B FAM110A PRIMPOL KNDC1 SNRPB LITAF RPS27L TES TIMMDC1 BMI1 OBI1 HSP90AB1 NDUFS6 MRPS30 SF3B1 MED1 EDRF1 DNAJB1 TAF8 ARMC10 TMEM154 SNX25 GNAI3 RNF220 ZNF516 RAB12 DYNLL2 PUF60 TSPAN31 ADCY9 BABAM2 CHSY1 WDR81 FBXO33 SUCO MGME1 INTS4 FBXL6 ZNF106 ILF2 RPL36 APEX1 BTBD7 ATP6V1B2 MTUS1 ATIC KDSR VPS37A DCTN3 EMC3 GOLGA2 AASDHPPT NCBP2 SKA2 PARP2 USP9X MTF1 MTG2 COPB1 GRB14 FAM222B LSG1 DNAJB2 TCFL5 CATSPERT CLSTN1 ASMTL UBOX5 RNF7 UTP14A AIFM2 CENPQ STAU1 DCTN4 SNX2 MOB3B ASF1A FAIM SKP2 SMIM19 PIK3C3 DNAAF5 SNX6 FAM234A NDUFAF1 SNRPB2 DMTF1 ARFIP1 C11orf24 RGP1 SCFD1 ANKIB1 TDRKH YWHAE UTP14C PCNT PKP4 IKBKB MRPL55 CCM2 SARAF ICE1 NUP205 CDC42SE2 MEX3C TRIM11 SNX12 ABR DCUN1D1 RPL14 TMEM185A RBM17 VIRMA PAF1 UBE2F RAPGEF6 LSM12 KRT25 ZNF277 LAMTOR1 CRIPT FZD6 CEP104 ALDOC CCNY KIAA1549L POGK NIPBL ERI2 C6orf62 SELENOS TRAK2 NUP153 RPN1 HYI ZFP36L2 RTTN ALKBH8 CXXC1 NSMAF BLOC1S5 NFYA MEOX2 COG2 KLHDC3 ANKRD16 GGCT LSM14B SENP5 RPP25L RPL19 SURF4 EIF3H CUL2 WDFY1 ELP5 ANAPC10 ATOX1 SLC35F2 SRPK2 RBL2 ELP3 GPR83 FAM120B RPL10 POLR3D RAB2A NAGS PLPBP CBX3 SLC25A32 PROM1 VTI1A SEC23B EOLA2 RALBP1 SUPT4H1 TSC22D4 CRLF3 ECHS1 COPS8 FAM241A BMP2 DIAPH3 ALG5 KDM5B COBL FEM1C PCBD1 DGCR2 RAB3GAP2 EIF3E FKBP15 TCF25 ANP32E ALKBH5 PPP2R2A SH3D19 DEFB126 SUPV3L1 MASTL ATXN3 SENP8 COPS4 TPD52L2 SLC25A44 DPM1 SRSF4 ATXN7L1 PPP2R3C KRIT1 PDCL MED13 MDM2 PPA1 SLC25A40 SETDB1 POFUT3 BTBD6 PNMT CWF19L2 AKIP1 DUSP22 FARS2 GPATCH11 C1QBP BRCC3 RPL7L1 CCT7 ASXL1 ELF1 OLA1 MPP3 MTAP PDCD6 TAF1D COG3 WHAMM SGO2 LRPPRC MSANTD2 EMP2 CREB3 TOPORS MFF USP32 BMP7 C18orf54 OCIAD1 EXOC2 AP5Z1 PKM EIF4EBP2 NEDD8 TFAM PCMT1 FBXO9 SKIL CUL1 MED11 DVL2 TMEM123 UBR2 ZDHHC21 PRKRA OSR2 ZC3H12D ATRAID BBS2 ODC1 AGAP3 RPS6KC1 GABARAPL2 DNAJC10 DHX32 CTDP1 ATAD1 PSMD12 SLC25A5 CEP120 SRFBP1 POP4 RPL35A PAK1IP1 BET1L ZBTB35 KRT23 SPIDR DZANK1 SGCB PCYOX1 CSDE1 PUS7 SLC10A3 MLLT10 ANKHD1 GATAD1 EIF1 FIS1 CPSF4 AP3M1 TEX10 KCTD3 PFDN4 THRA DNAJC9 NVL NFRKB UBE2E3 SEC61G CCDC171 ORAI2 TP53RK WDR41 ADPRM RPS27A KBTBD11 SIAH2 ACACA UPF3A TMEM267 DARS2 EPCIP CHMP1B BTF3 SMYD2 FBXL5 LAGE3 MEPCE ITSN2 GTF3C3 ZSWIM3 LSM14A CLEC16A BPHL LRRC8A TBC1D20 BNIP3L HSPA14 PIBF1 YAP1 MRPL36 COX16 RAB21 BZW1 EIF3D UNC119 SOX12 TRAF6 EI24 SGPL1 FASTKD3 GOLGA5 RPS27 TMEM126B ATP5MF RXYLT1 CYB5A HELQ BTBD1 EIF3B FAM117B RNF20 MORF4L1 CDC37L1 SYNJ2 CYFIP1 CRADD SNX8 AMMECR1 ANLN OXR1 METTL4 HDAC1 ADRM1 ZNF511 ZUP1 LSM5 GPN1 HMGCS1 DUS1L LEPROTL1 CDC26 HSF2 FOXP4 CEP290 PIGM ACAT1 PPP1R36 DDX10 NCOA6 ATP5F1A ARL1 RPL35 PIR TIPRL BAG1 GID8 UBE2D2 ARL2BP MICOS13 KCTD1 RBBP8 PIAS2 BOLA2B TRIM37 TENT4A CHMP2A AFF1 DYM ITCH TLNRD1 ZNF706 MRPL52 PAN3 DYNC2I1 RCBTB1 DAD1 PKNOX1 DNM1L PHGDH LAPTM4B WRN ADAM9 SLC35C1 ZBTB24 COX7A2L FAM76B DDX5 ATF7 DUSP12 SERP1 ATP6V1C1 ARMC1 COMMD10 SLC25A16 ESCO1 CDC5L FBXO21 NCK2 ORC5 EBAG9 ZFTRAF1 ASTE1 FITM2 DPY19L4 PRDX6 MED24 APOA5 SRXN1 FAM120A C11orf71 EXOC4 CCDC82 FAM114A1 KAT6B KIFBP BAG4 JUP CCNT2 NDUFC2 GOLT1B C8orf76 SMARCA5 BLOC1S1 EXOSC8 ENOX2 DSN1 CBLL1 DTNBP1 EIF3L TRIM21 RCN2 MVP MED7 SNX3 RNF138 PIERCE2 ACTR10 RPA1 MBD2 GLRX5 SPCS2 ACAD9 OGG1 CRACD TMEM18 TRAPPC12 ARFGAP3 USP39 NUP107 CHD1L SUCLA2 DLG1 UBE2V1 TMTC4 PPM1D CSTF1 PLD2 ANKRD49 EXOSC4 MRPS31 YME1L1 POLI CDK13 TNNC2 NUMB MTDH TLE6 ANKRD9 PEX1 ATP5PO NAA16 METAP2 PIP4K2C DDX56 TAF12 ATP10D PDS5B PROSER1 PGBD3 ATP6V1G1 GOLGA7 SMC3 PLCG1 PRPF3 ZC3H11A SLC25A3 POLH CDC123 HM13 IDI1 UBA3 NRBF2 OR8G1 IGF2R RNF130 MMADHC FAM91A1 PDCD10 EIF3M MRPL9 VDAC3 ZNF394 TP53BP2 POLDIP2 NARS2 RPL7A YTHDF1 COMMD5 ACTR3 TGS1 PRKCI EMC7 RSL24D1 ZBTB7A TMEM254 NACA NKRF PLEKHF1 ZNHIT1 NBL1 PYY ZNF623 HCCS EHMT2 SIK2 DENND10 PSMA7 TBC1D9B PPP3CA MRPL34 PIGN GSTM2 TMEM59 NME7 CREBZF ATP5PF YTHDF2 TTC13 RPL7 ALKBH7 IFT52 NDST2 UCHL3 RNF41 IMMT STAM ESF1 RLIG1 PSME1 TAF6 NDUFB7 YES1 RANBP9 ABCB7 C19orf12 RNF114 BTC TBCA KRTAP1-3 DYNLT3 WDR73 BCKDK CDC42BPB MED30 OTULIN NSUN6 APLP2 EAPP ZGPAT SPTLC1 TMEM101 ABI1 STEAP3 NDUFB1 ST3GAL4 STX10 RHOA PAFAH1B1 SETX LSM6 EIF6 SLC16A11 ENTR1 TMEM187 MRPS18C ARL8B RPL41 CNOT2 JKAMP CDH12 ASNSD1 ACSS1 CEP57 MTRF1 PYCR3 TIMM23 COPB2 SRPRA HDDC2 UBE2D1 MRPS27 MOB4 SEC24A DBF4 INO80E GPBP1 GOLM2 ATP5F1E GLRX3 CAPZA1 ABHD12 NKAP NPTN PDE7A DNMT3B BIN3 DUSP3 AGPAT5 RAB22A KATNA1 ASPH RDH10 GMPR2 GSTM4 ACAD8 RBFA GMEB2 TMEM39B SMCHD1 MCM7 STX17 NCOA3 ACTL6A DROSHA NDUFB9 SAFB2 MYBL2 ZFYVE21 PSMC2 UQCC1 CCDC122 TRAM1 STARD7 LRRCC1 BAG3 YTHDF3 ZNF639 HDHD2 BZW2 UTP25 CSE1L NEIL2 CWC25 IMP3 ESRP1 ALG9 DKC1 CREB1 HAX1 YWHAZ THYN1 PTP4A2 NDUFS1 RP9 IFRD1 ZC3HAV1 SMS ADPGK NR3C2 CAMK4 EOMES SNX14 BTG3 ADNP2 SSRP1 PREB SPRTN HNRNPA3 RAE1 USO1 CSNK1A1 RNF31 RIOK3 RABEP1 DDX47 COPS5 CPAP ADO DBNL ERGIC1 DPP8 TNFAIP1 RASSF3 MAP4K5 WFS1 IGBP1 RPL17 PRP4K RNF111 HDDC3 TMBIM4 USP8 URI1 TMTC3 ST7 TRAPPC8 SNRNP48 RRP36 NELFCD NEK3 NSFL1C VPS4B CFAP418 FANCG LYRM4 BRF2 MED31 BRI3 PRPF6 C8orf33 HOXA10 TUBGCP2 PINX1 OPA1 GLS RPS21 SSR4 ARL5B NEMF RPS12 HAT1 EIF3I ZNF250 BLCAP ARID3B COX7C CNPY3 ERAP2 MTA3 GTF2F1 KHNYN IFT80 ERICH1 LUC7L2 NIPSNAP3A UBE2N KDM4C SIVA1 WBP4 KLHL9 DECR1 UQCRC2 MRPL16 BIRC2 TAF4B PIGX CST5 GHITM LMTK2 NOP58 RYK SMYD4 TMEM167B OS9 BAG5 PPP2R5D HMGB1 COPS2 VPS13C CRNKL1 BRAT1 YIPF1 ARF1 SEC11A DNAJC19 FOCAD RTL6 TFG IL15 PSME3IP1 ATOSA TMEM50B MANBAL CNDP2 NDUFA1 CTNS AIG1 AP5S1 NCOA5 YBX1 SLC43A2 ZNF318 ZSWIM1 BBS4 FBXO28 MRS2 TIMM8B GLB1L BCAS2 R3HDM1 GOLGA4 MTPAP TIMM22 MED10 PNN CGRRF1 CCT5 DNAJC15 DNTTIP1 CYTH2 RPN2 XRCC1 SDF4 MEA1 KRTAP4-7 ERI1 MRPL13 AHCY CNGB3 ASAH1 DLAT NUP35 ARPP19 SLC66A2 IPO5 TARS3 DOCK8 UQCRFS1 PITRM1 MRPL18 CNOT7 STAU2 MRPS26 PIP4K2B C5orf15 ZNF562 RPL37A CAST DMAC1 SLC25A23 ATG12 ACTR5 CHMP7 RAD1 TRRAP ST6GALNAC1 MRPL15 MYL5 MRPL47 CERT1 MAPRE1 GPKOW EXOC6 TRMT6 ADK HTATSF1 RPF2 SKIC8 TOP1MT BARD1 PABPC1L WBP11 HEBP2 NUCKS1 MRPL3 TCEA1 TXNL1 ATP5F1C ANKRD46 TESK1 TBP IFNE DORIP1 RASSF1 RAMAC POLR3C PINK1 LMLN ANXA7 GRHPR PPP2R1A EGFR MKKS WDR75 STRN ANKRD26 COA8 NHLRC2 CSNK1G3 PRXL2C HSF1 REEP3 CNPY2 TOB2 NARS1 TMED10 GTF2F2 PDCD2 CLTC RBIS ESYT2 UIMC1 E2F5 MAP3K6 CDYL ZCCHC2 GOPC GSPT1 ZCCHC3 ATG5 POLR3F POLA1 KIAA0753 REPS1 VPS50 TYSND1 CHCHD1 RNF167 PSMD2 SMARCAD1 GABPA PIGC UPRT TCAP SLC25A46 IQCB1 ANAPC16 DDIT4 ZNF491 ZNF79 NPC1 ARFGAP1 CRLS1 RNF216 LYPLA1 TNKS UBE4B DAGLB AP3B1 AHCYL1 ZNF24 EEA1 IFT43 POLR2J2 HNRNPH2 PSMG2 SAMD8 TNKS2 TAB3 CTSA KIF5B DNAJB12 RRP8 VAPB NFIC ZC3H15 CABLES1 RPL32 BYSL TRIOBP PSMG3 RNF26 TMEM70 PPP6C TBC1D32 RAB14 BLOC1S4 MRPL32 TMEM126A VCPIP1 C1GALT1C1 TMEM128 USP38 CEP192 TOMM20 ECD OTUD6B CGGBP1 KIF21A CDK19 BUD31 ATMIN RPL6 RBM26 RAD54B TRAPPC10 ANKRA2 CTR9 ME2 UFC1 MCM8 DNAJC2 CAD PTK2 NIBAN2 CUL4A MAT2B PAK1 CETN2 NUDT4 ADI1 APPBP2 TBPL1 RPS24 DELE1 POLR2K TLE5 PDRG1 USP35 UBXN8 CASC3 DCTN6 CLINT1 CDK6 PHF3 MFN1 TNFRSF14 NGRN HDAC2 PEX7 IFT54 USPL1 RCCD1 FUT3 AZIN1 MIB1 HARS1 INTS9 GRAMD2B TPGS2 PDHA1 BUD13 KRTAP3-3 VAPA DDX1 RAB18 TRUB1 HLCS PYCR2 INTS15 GORASP2 MTM1 PAK2 PARG ZNF281 FOXL2 PSIP1 MIMS2 MED21 NDUFAF2 COX5A ACOT8 CEP70 TMBIM6 USP28 FGFR1OP2 SDAD1 NADK2 SLC39A6 POLR1D SLC35B2 CNOT10 WDR70 IDH3B RIOK2 ENTPD4 SPATA25 FRG1 ARPC1B PMPCB DDX20 TPR RAB3IP ERGIC2 SGPP1 KIF13B DDX50 MALT1 ZBTB45 CAPZA2 TAF2 PAIP1 ERAP1 HINT1 APOO ZNF7 CCDC6 MRPL50 PLAGL2 MCMBP PIGT PPP2CA MARF1 TM2D1 MICU2 SCRIB MYO9A UCMA TSFM MCM3 RPL30 RAD52 MAN1A1 ZNF75D UBE2R2 DCLRE1C RNF38 TAF4 MSH6 SLC35B4 C8orf58 PPP2R5C REPIN1 TENT2 ELOA CNP THAP10 SPATA2 CKS1B TM9SF2 ITPA DPAGT1 G3BP2 GPAT4 ARMC8 SRD5A3 GTF3C2 AGFG1 EXT2 KPNA3 UBAP2L AFF4 ZC3H7A YWHAH C5orf34 ATP6V1H VPS13A DLG5 RELCH KBTBD2 RPL23A RBM7 SEL1L RGPD5 AMD1 BTAF1 RBM18 MRPL58 ZNF397 HECTD1 WTAP DHX35 RARS2 WDR53 MTMR1 RIC8A C1orf35 SMAD2 SEC61B VMA12 VAMP3 RXRA DUT MCOLN1 USP48 TMEM41A ARPC1A ERGIC3 MRPS35 TYW1 YKT6 SCRN3 AKAP9 MRPL39 SLC25A14 RGS17 TRAPPC5 USP14 MAK16 STAC2 AP4M1 VMP1 H3-3A ABHD16B MED17 LRRC51 UHRF2 PSMF1 SLC44A1 CYRIB C5orf22 GALT GABARAP MICU1 MRPL14 PTCD1 CBLN4 PIGO PSMD3 DNAJC30 PAXIP1 NELFE SPATA18 TLR3 NANP TRAPPC9 NDEL1 ADCY7 CLTA GSR STX8 RPS25 SEPHS1 NUS1 GRAMD2A RPL8 ACAP2 NCOR1 RPS14 NOC3L RNF187 ERLIN2 MCM10 STK24 PEPD UBE2C CANX NOL7 MED4 PTGR3 DDX18 NCOA1 IMPA1 SCAF8 ZW10 GDI2 UPF2 STK35 MAD2L1BP NDUFAF5 RPS6 CCDC77 EXOC3 TMEM243 TRAK1 SLC35E3 RPS20 TEX30 PLCB1 PFDN2 ATP6AP1 RBM39 TARS1 CRK ITGB2 POLR2J CSPP1 POLR2H SPTLC2 THTPA DCAF10 UBE4A ZMAT2 KLHL25 CCPG1 MAP3K13 EML4 SLC25A13 TMEM230 TPX2 ZNF22 SMURF1 AK3 ZNF239 STK10 CNNM3 LSM1 EXT1 RPL15 ORMDL1 ZNF746 KRT12 NIPAL2 NUDT9 FZD5 ASCC1 NUP214 MRPS24 ZDHHC20 GPR132 ZNF561 C6orf120 ABCB6 PRKRIP1 CDC16 UBE2D3 ARHGAP12 ABCC10 NKAPD1 GRPEL2 BCAP31 MYNN ZBTB44 SCYL2 MRPS22 TRIP12 IER5 PPP2CB SLC25A15 CAMSAP1 ANXA11 POP7 WDR36 EBPL HEMK1 AP1S1 SS18L1 RPL37 SUB1 HBP1 LPGAT1 WASF2 ZNF133 ARIH1 P3H4 BRIX1 COPS6 PPP1CC SRD5A1 RALGAPB SENP2 MET ATG2B GTF3C6 DNAJC5 TPD52 SLC4A1AP NSUN2 URGCP SACK1H ENTPD6 SUV39H2 KIN
Column: oncotarget-08-92209-s006.xlsx-PositiveGenes-Unnamed_1

Genes (8): ERBB2 GRB7 PGAP3 CAPZA2 PAPOLA MIEN1 MET STARD3
Column: oncotarget-08-92209-s007.xlsx-Sheet1-Supplementary_Table_6_Primer_and_probe_sequences_used_for_qPCR_and_qRT-PCR_in_this_study

Paper: PMC5696175
